Paper: PMC7230892
Gene lists read by software from the paper's tables and supplementary files (Rummagene). Names were converted to human gene symbols, whatever the organism studied; row order is not kept.

Column: medicina-56-00153.nxml--Gene
Caption: pregnancy-associated plasma protein-A2 needs yet to be thoroughly studied in the European population [53]. **Table 2**  Genes associated with DDHASPNBMS1COL1A1CX3CR1rs3732379DKK1FRZBGDF5rs143384HOXB9HOXD9IL-6PAPPA2TBX4TENM3TGFB1UQCC1WISP3
Genes (16): ASPN BMS1 CCN6 COL1A1 CX3CR1 DKK1 FRZB GDF5 HOXB9 HOXD9 IL6 PAPPA2 TBX4 TENM3 TGFB1 UQCC1
